Source: Rummagene, which extracts columns of genes from supplementary tables. Genes are given as human symbols even where the study used another organism, and not in the table's order.

Genes (5): MAG, HPRT1, PCDH19, DSP, RPS19
Column: 1746-6148-8-35.nxml--Gene_symbol
Caption: 0.05; fold change > 2.0 revealed 106 up-regulated (Table 2) and 100 down-regulated (Table **3**)  Down-regulated genes in cancer cells grown as a co-culture with CAFsEPS8L1OR4X1C2orf61DSN1PFASSLC5A2TMEM138FOLR1MFN2NDRG3UNC13DGOLPH3SLC22A13USP54NMIPDCD1SNRPNSPSB1ADAMTS15MTRF1LTOMM7ATG7C19orf52USF2POGKZNF804BCD274FAM132BSTK32CCADM4GLIPR2GPR160GALNT2KRT20PTPN6SOHLH1CENPMHPCAL1TMEM81HOXA1SMOLAMP2RNF121PLA2G2EPOU6F2PPP2R4STX5DMC1ERRFI1TSPYL4USF1ARFGAP3CNBPNKD1MRPL51OPRK1PTX3GPRC5BNGLY1CAPN12POLD1TBC1D8DHRS11LZTR1OR6V1C12orf65C2orf56RBM42DPM2TDRD12CCDC85BMATN1FLYWCH1PLA2G2DTMEM38ARGS11BAHD1CHD5CYP39A1SUDS3C16orf62FLOT2NINJ1FAM84APAF1POLR2FC12orf34GGT6TSC22D4CLRN2KCNS1OR51T1OR51I1ZNF135QDPRC9VDAC1FDX1L

Genes (98): CHD5, PLA2G2E, KCNS1, HPCAL1, LZTR1, TBC1D8, FAM222A, PTPN6, DMC1, RBM42, UNC13D, GALNT2, SPSB1, PTPA, POU6F2, POGK, ZNF804B, MTRF1L, ATG7, CENPM, CLRN2, SMO, STK32C, C9, GPRC5B, POLR2F, USF2, DPM2, FLOT2, CNBP, LAMP2, NGLY1, CAPN12, SNRPN, BAHD1, NKD1, STPG4, PTX3, MRPL51, ZNF135, GLIPR2, CD274, GPR160, RNF121, EPS8L1, HOXA1, ARFGAP3, CYP39A1, FOLR1, USP54, TSC22D4, MATN1, QDPR, SOHLH1, OR51T1, PDCD1, TOMM7, NMI, STX5, SLC22A13, MFN2, TSPYL4, VPS35L, LRATD1, ADAMTS15, NDUFAF7, PLA2G2D, FLYWCH1, OR6V1, TMEM38A, KRT20, CCDC85B, NDRG3, PFAS, OPRK1, GOLPH3, CADM4, ERRFI1, DSN1, ERFE, TMEM81, MTRFR, OR51I1, RGS11, SLC5A2, PAF1, VDAC1, OR4X1, DHRS11, GGT6, SUDS3, TIMM29, TMEM138, USF1, POLD1, FDX2, TDRD12, NINJ1
Column: 1746-6148-8-35.nxml--Gene_ID

Paper: PMC3355042
